Paper: PMC4109923
Source: Rummagene, which extracts columns of genes from supplementary tables. Genes are given as human symbols even where the study used another organism, and not in the table's order.

Column: pone.0102579.s001.pdf-3-Unnamed_3
Caption: chemical carcinogenesis. A graphical overview of all analyses is provided in Figure S1 in **File S1**  Supplementary document with methods and results details. Contains Figures S1–S11 and Tables S1–S2, S5–S18 and S20–S23.(PDF)  Click here for additional data file
Genes (53): A2M ACOT1 ACSL3 AIG1 ANXA7 AQP7 ARMC9 CCND1 CIDEA CITED2 CPT1B CRAT CXCL1 CYP1A2 CYP2J2 DACT2 ECH1 ECI1 FMO1 GNAI1 HDC HEBP2 HSD3B2 HSDL2 HSPB1 IL1R1 IL33 INHBC LIN7A MCM6 ME1 MYO5B NOX4 NTF3 NUDT7 PDK4 PEX11A POLR3G PTER RAB30 SEZ6 SLC16A10 SLC22A5 SLC25A30 SLC66A3 SNX10 SPC24 STAC3 TENT5C TMBIM1 VNN1 XPNPEP2 ZDHHC2

Column: pone.0102579.s001.pdf-4-Unnamed_3
Genes (63): ABHD1 ACOT1 AHR AQP3 AQP7 BCL6 BTG2 CAV2 CCN2 CCND1 CCNG1 CDH17 CDKN1A CIDEA CPT1B CRAT CYP1A1 CYP1A2 CYP2C18 CYP3A5 CYP8B1 CYRIA DACT2 DDHD1 DUSP1 DUSP6 ECI1 EDNRB EGR1 EHHADH EPHX2 FADS2 GALE HDC HLA-DRA HSD3B2 HYAL3 JAM3 KLF6 MDM2 MYO5B NFKBIZ NHEJ1 NUDT7 PDK4 PHLDA3 PLN PNPLA3 PPP1R3C PRLR QPCT RGS2 SDC4 SLC25A25 SLC6A6 SULF2 TP53INP1 TSKU USP2 VNN1 VXN ZFP36 ZNF354A

Column: pone.0102579.s001.pdf-5-ABHD3
Genes (20): ACOT1 ACOX1 ACSM2A ACSM5 AIG1 AKAP19 ANGPTL4 CLYBL CYP2J2 CYP4A11 DECR1 ECH1 G6PD IMPA2 ME1 MIOX PEX11A SLC22A25 SLC25A30 TOR3A
